Paper: PMC8487820
Source: Rummagene, which extracts columns of genes from supplementary tables. Genes are given as human symbols even where the study used another organism, and not in the table's order.

Column: TCA-12-2526.nxml--Immune_cell
Caption: As shown in Table **3**  Correlation analysis between GPRIN1 and immune cell biomarkerB cellCD79ACD8ACD8BCD4NOS2IRF5PTGS2CD163VSIG4MS4A4ACEACAM8ITGAMCCR7HLA‐DPB1HLA‐DQB1HLA‐DRAHLA‐DPA1CD1CNRP1ITGAX
Genes (16): ITGAX NOS2 CD8A NRP1 MS4A4A CCR7 CEACAM8 CD4 ITGAM CD79A PTGS2 CD163 CD1C VSIG4 CD8B IRF5
